Gene lists read by software from the paper's tables and supplementary files (Rummagene). Names were converted to human gene symbols, whatever the organism studied; row order is not kept.

Genes (44): ADAP2, ARID5A, ASS1, CCL5, CD40, CD83, CD86, CPD, CROT, CXCL11, DBNL, FTH1, GBP6, HNRNPAB, ICAM1, IFI35, IFIT1, IL15RA, IL27, IL6, IRF1, IRF7, JAK2, LCP2, LIF, MALT1, MINK1, OASL, PLAAT3, PLK2, POP7, PPIA, PTGS2, RBAK, REL, RGS2, RSAD2, SOCS3, STAT1, TNFRSF11A, UBC, UPP1, USP18, USP22
Column: emboj2009271s13.xls-Sheet1-Gene_symbol
Caption: Supplementary Tables XI

Paper: PMC2752025
